Paper: PMC12009581
Gene lists read by software from the paper's tables and supplementary files (Rummagene). Names were converted to human gene symbols, whatever the organism studied; row order is not kept.

Column: dddt-19-2959.nxml-Table_1-Target
Genes (5): TP53, MMP9, AKT1, BCL2, CASP3
